Paper: PMC4752199
Gene lists read by software from the paper's tables and supplementary files (Rummagene). Names were converted to human gene symbols, whatever the organism studied; row order is not kept.

Column: v1.xml-Table_1-Isoforms
Genes (9): UGT1A1, UGT1A10, UGT1A3, UGT1A4, UGT1A5, UGT1A6, UGT1A7, UGT1A8, UGT1A9
